Gene lists read by software from the paper's tables and supplementary files (Rummagene). Names were converted to human gene symbols, whatever the organism studied; row order is not kept.

Genes (5): CD81 GPC3 LRP1 SCARB1 SDC2
Column: fmicb-10-00127.nxml--Receptor
Caption: P. falciparum sporozoite invasion of hepatocytes were not identified in our HC-04.J7 cell line (**Table 4**)  Previously identified hepatocyte surface receptors involved in sporozoite invasion and their expression in HC-04.J7LRP1CD81SDC2SCARB1EphA2GPC3

Paper: PMC6413710
